Paper: PMC8739254
Gene lists read by software from the paper's tables and supplementary files (Rummagene). Names were converted to human gene symbols, whatever the organism studied; row order is not kept.

Column: main.nxml--Cytokine
Caption: in SHED-CM (Table 2) and 41 cytokines were expressed 1.3-fold more strongly in DPSC-CM (**Table 3**)  Upregulated cytokines in dental pulp stem cells–conditioned medium (DPSCs-CM) compared with stem cells from human exfoliated deciduous teeth (SHED)-CM(DPSCs/SHED)CCL28beta-NGFCXCL1 (GRO α)BTCHGFPLGFTHPOGITRCXCL11bFGFIL-1 R1IL-2R alphaIL-12 p70AREGXCL1ICAM-1AxlVEGF-DCXCL5NT-4CTACKIL-17EGFRTRAIL R3ICAM-3IGF-1 sRIGFBP6ANGPT2MIP-1 beta (CCL4)VEGFLIGHTMIFAgRPMIP-1 alpha (CCL3)FGF-9TECK (CCL25)MSP alphaMIP-3 betaIGFBP3IL-11FGF-4
Genes (26): ANGPT2, AREG, BTC, CCL27, CCL28, CXCL11, CXCL5, EGFR, FGF4, FGF9, HGF, ICAM1, ICAM3, IGFBP3, IGFBP6, IL11, IL17A, MIF, NTF4, PGF, THPO, TNFRSF18, TNFSF14, VEGFA, VEGFD, XCL1
